Paper: PMC12504172
Gene lists read by software from the paper's tables and supplementary files (Rummagene). Names were converted to human gene symbols, whatever the organism studied; row order is not kept.

Column: 432_2025_Article_6327.nxml-Table_3-Gene
Genes (17): APTX, ATAD3A, COL4A5, EIF2AK3, EIF4EBP1, FASN, HDAC8, KARS1, LYST, PDE4D, PINK1, PLPBP, PRKDC, PTPN1, SCARB1, SMN1, VARS1
